Gene lists read by software from the paper's tables and supplementary files (Rummagene). Names were converted to human gene symbols, whatever the organism studied; row order is not kept.

Genes (49): AGL ALDH3A2 ASPA BBS12 BCKDHB BCS1L CFTR CTSK DHDDS DLD ELP1 F11 F5 FANCG GLDC GNE GNS HADHA HBB HEXA IVD LAMC2 LCA5 LHCGR LPL MCCC1 MCCC2 MEFV MFSD8 MMAA MPV17 MTTP NBN PAH PCDH15 PDHB PEX1 PEX2 PFKM PKHD1 RLBP1 SGCB SLC25A15 SLC35A3 SUMF1 TMEM216 UGT1A1 VPS13A VPS53
Column: 13039_2019_459_MOESM2_ESM.docx-0-Gene; 13039_2019_459_MOESM4_ESM.xlsx-Sheet1-Gene
Caption: workflow of this novel comprehensive NIPT prenatal screening test for aneuploidies of 13, 18, **2**  Additional file 2: Table S1. List of 50 monogenic disorders included in the targeted disease panel

Paper: PMC6873497
